Paper: PMC5420592
Gene lists read by software from the paper's tables and supplementary files (Rummagene). Names were converted to human gene symbols, whatever the organism studied; row order is not kept.

Column: Table1.XLSX-Table_S3-Unnamed_1
Caption: expressed proteins we found as target genes of 22 lncRNAs (Figure 7 and Table **S7**)  The lncRNAs target with differentially expressed proteins in E11 vs. D1  Click here for additional data file
Genes (43): RBM3, THBS1, NRIP3, MYBPC2, ACAN, GAP43, TNXB, PYGB, RBBP4, LDHA, KRT5, ADSS2, PCNA, CAVIN2, DAP3, EPYC, FSTL1, PABPC4, INPP4A, RLBP1, CRABP2, ACTA1, DDX5, DBN1, PDLIM3, GSTK1, FMOD, CYTL1, IFT27, IDI1, CCDC102B, TMEM43, ATP2A2, COMP, NASP, PRMT8, CKM, CTHRC1, CORO1C, RPL7A, PSME3, GUSB, PSMC1

Column: Table1.XLSX-Table_S4-Unnamed_1
Caption: expressed proteins we found as target genes of 22 lncRNAs (Figure 7 and Table **S7**)  The lncRNAs target with differentially expressed proteins in E11 vs. D1  Click here for additional data file
Genes (377): PEF1, AHSG, ABLIM1, COL9A2, ANP32B, NDUFV3, OCM2, VIM, ETFDH, CRABP2, AFP, GALM, NAP1L1, RCSD1, PDLIM3, RPL31, DVL3, NDUFC2, NDRG1, RPS4X, SUMO2, SNRPG, GNS, CDH13, SYNPO2, TMED5, TOM1, COL5A2, COBL, SNRPB, NDUFA5, TNNI1, ATF1, NHSL1, CCDC102B, HMOX2, RPL26L1, ACADS, HINT2, SYNM, LAMA4, SH3BGR, BASP1, DMD, HNRNPM, ARL1, CTHRC1, SEH1L, RPS13, HNRNPDL, NDUFS6, TPM1, TNNC1, NT5C1A, PIP4K2A, PDPR, CNN2, TNNT3, ABCB10, RPLP0, RPL9, COL1A2, FABP7, NID1, MYOM1, TXLNB, GPX3, ADIPOQ, CNRIP1, NDUFS8, SRSF6, ANK3, PGK1, ERP44, CFL2, PRMT8, ACOT13, ALDOC, HGS, MCM8, GOLM2, IMMT, GLRX5, HSP90B1, FKBP4, MBP, DHFR, CNN1, PRELP, TNXB, RAN, CHCHD2, MATN4, HDAC1, SLC25A20, PBRM1, TPM4, FMOD, TUBB2A, NASP, EFNB1, COQ5, SF3A3, SH3GL1, PLIN4, NMRAL1, ACAD8, ADGRG6, NGFR, ACAN, TUBB2B, RPS7, PCMT1, CKMT2, ANXA7, SGCG, AAMDC, HNRNPAB, HIBADH, LDHD, IVD, MRPL18, RPS23, SMC4, CNN3, DLAT, GTF2F2, FILIP1, SEPTIN9, TAF15, IL18, ARPC1A, CTSB, NUCLEOLIN, ARHGDIB, NES, PPTC7, COL5A1, DCX, MYL1, HSPB7, TUBB6, LCP1, MB, SMTNL2, LBH, TNNT1, NDUFB9, COQ9, UBAC1, DDX18, QSER1, PPP1R3A, ACTB, TUBB3, SEPTIN6, ADHFE1, THBS4, TMEM182, DBT, PRCP, TMOD2, BCAS1, PARS2, PCNA, MYOG, CKAP4, EPYC, LIMA1, SSR1, TUBB1, PDK3, MARCKS, JPH1, NFYB, MYL2, IDE, ANK1, DDX39B, TPPP3, SDK2, COX5A, PDHB, MCEE, CA2, MACROH2A2, MYL3, FKBP10, KCTD15, UFM1, SPART, ARF6, RWDD1, PRDX3, PXDC1, PTX3, SMYD1, UCHL1, MRPS22, LAMA2, DNAJC8, APOA4, SET, MEX3A, RPS15, MED22, INPP4A, RBBP7, KRT14, SNRPD3, GYG1, YWHAQ, HSPB1, BIN1, TUBB, TMSB4X, DUSP28, BID, FREM2, RPS20, P4HB, RBBP4, FABP5, TTN, CDH11, HNRNPA0, FBXW11, PLPBP, KLHL15, LAMB1, COTL1, RANBP1, GYPC, CCT8, PSME3, SUMO1, RBMX, TBCA, ATP5F1A, TGM2, GHITM, FSTL1, DDA1, APOB, NHP2, NRIP3, IGFBP7, COMP, TPI1, ACACA, MYL11, LUM, ACTN4, NDUFA2, APIP, NDUFS4, NDUFA12, YWHAH, PVALB, DNAJC9, EPN3, NDUFV1, UTP14A, ARPC2, SFN, TNNI2, HSPB2, GUSB, SCIN, TXNDC5, TPM3, CADM1, UQCRH, FABP4, FAM107B, HAGH, ADSS2, COL9A3, PSMC1, NFYA, NPM3, ARID4A, CRTAP, APOBEC2, SH3BGRL, CAVIN1, AUH, TPM2, RPL36, DBN1, KGD4, HNRNPA1, MYL10, TUBB4B, JPH2, APOH, APBB2, PALM2AKAP2, HMGB2, HAPLN1, BAG3, CAVIN4, BPNT2, ZPR1, MIMS1, CDK1, TTR, EIF1AY, RFNG, MAOA, AKAP12, LGALSL, NPM1, NDUFB10, YWHAZ, COL6A2, TRIM7, FHL3, CPPED1, PAPSS1, ILKAP, AMPD1, ENO3, RPA2, RPLP1, CFD, NOP16, TNNC2, UNC119B, CKM, CA3, SERPINE2, TXN, RPS3A, MICALL1, CMC1, FHOD1, HNRNPA2B1, PDP1, RPS24, FGA, RLBP1, MCCC1, STMN1, MYLK2, MAPRE1, KRT7, FBLN1, SERPINA4, HSP90AB1, RBM3, DCN, PMP2, ATP5F1B, RANBP3, PCCA, TAGLN, FKBP3, HBZ, ARHGAP21, FABP3, UBA2, MCM3, PPIA, HSDL2, MT-ATP8, SEPTIN11, CSRP3, YWHAB, FH, CKB, COL6A1, RPS25, PDHA1, DUT, CASP3, FLNC

Column: Table1.XLSX-Table_S5-Unnamed_1
Caption: expressed proteins we found as target genes of 22 lncRNAs (Figure 7 and Table **S7**)  The lncRNAs target with differentially expressed proteins in E11 vs. D1  Click here for additional data file
Genes (14): KGD4, MARCKS, SMYD1, PRDX3, ENO3, PCNA, COX5A, RBM3, GSTA2, CYCS, NDUFA5, PVALB, ACOT9, HIBADH

Column: Table1.XLSX-Table_S7-Unnamed_4
Caption: expressed proteins we found as target genes of 22 lncRNAs (Figure 7 and Table **S7**)  The lncRNAs target with differentially expressed proteins in E11 vs. D1  Click here for additional data file
Genes (21): CCT8, ANK3, MYL3, FBXW11, UBAC1, DMD, NPM1, TNNT3, CPPED1, PLPBP, CASP3, TXLNB, RPS24, TMSB4X, BPNT2, MARCKS, LAMA4, GTF2F2, RPS20, TNNI2, HBZ

Column: fphys-08-00281.nxml--Gene_symbol
Caption: To access proteins dynamic changes during embryonic development of skeletal muscle, we identified 49**1**  The top 10 differentially expressed proteins in E11 vs. E16, E11 vs. D1, and E16 vs. D1 groupsFMODCCDC102BCOMPCTHRC1ACTA1RPL7ANASPCECR5LCRABP2CKAP4COQ9TNNC2ABLIM1MYL10MYL1JPH1COL6A2MCM8MARCKSPVALBENO3CYCSPCNARBM3PRDX3SMYD1
Genes (25): TNNC2, COL6A2, PVALB, NASP, MARCKS, MYL10, FMOD, SMYD1, PRDX3, CYCS, CTHRC1, ABLIM1, JPH1, CRABP2, RBM3, CKAP4, ACTA1, MCM8, COMP, PCNA, MYL1, RPL7A, CCDC102B, ENO3, COQ9
